Gene lists read by software from the paper's tables and supplementary files (Rummagene). Names were converted to human gene symbols, whatever the organism studied; row order is not kept.

Genes (8): BRCA1, BRCA2, CDH1, CHEK2, ERBB2, PTEN, STK11, TP53
Column: cancers-17-02830.nxml-Table_2-Gene

Paper: PMC12427260
